Paper: PMC7595635
Source: Rummagene, which extracts columns of genes from supplementary tables. Genes are given as human symbols even where the study used another organism, and not in the table's order.

Column: pntd.0008850.s001.docx-0-Gene
Caption: Primers used for PCR analysis.(DOCX)  Click here for additional data file
Genes (7): APOC1, ACSL1, FABP4, ABCA1, CD36, PLIN2, APOE

Column: pntd.0008850.s002.xlsx-Fig1C-Gene
Caption: Data used to produce the graphs in the figures.(XLSX)  Click here for additional data file
Genes (6): PLIN2, CD36, APOC1, ASCL1, FABP4, APOE

Column: pntd.0008850.s002.xlsx-Fig3A-Gene
Caption: Data used to produce the graphs in the figures.(XLSX)  Click here for additional data file
Genes (7): PPARG, GAPDH, PPARA, PLIN2, FABP4, PPARD, CD36

Column: pntd.0008850.s002.xlsx-Fig5A-Gene
Caption: Data used to produce the graphs in the figures.(XLSX)  Click here for additional data file
Genes (5): PLIN2, FABP4, APOC1, GAPDH, CD36
